Gene lists read by software from the paper's tables and supplementary files (Rummagene). Names were converted to human gene symbols, whatever the organism studied; row order is not kept.

Genes (8): CYP1A2, CYP2A6, CYP2B6, CYP2C8, CYP2C9, CYP2D6, CYP2E1, CYP3A7
Column: 978-1-4614-6486-0_Chapter_8.nxml--Enzyme
Caption: to identify patients that should not be administered drugs metabolized predominantly by CYP2D6. Table **8.2**  Some selected examples of common drug metabolism polymorphisms and their pharmacokinetic consequencesCYP1A2CYP2A6CYP2B6CYP2C8CYP2C9CYP2D6CYP2E1CYP3A7Flavin-containing monooxygenase 3

Paper: PMC7122419
